Paper: PMC5610261
Source: Rummagene, which extracts columns of genes from supplementary tables. Genes are given as human symbols even where the study used another organism, and not in the table's order.

Column: 41598_2017_11639_MOESM3_ESM.xlsx-EO-PE_padj_0_05_n_701-Gene
Caption: analyses of this set, using all other expressed 13,299 genes as background (Supplementary Table **S3**)  Supplementary Table S3
Genes (677): SRPX, CD300LG, CCDC102B, F13A1, SLC16A3, AIF1L, ANO1, SNX29, COL14A1, LAMA2, GPX3, OXCT1, ANKRD44, CCDC97, MFAP4, HAPLN1, PTGDS, FERMT3, SDSL, PLXNC1, KCNS3, N4BP2L2, CRYL1, GLDN, DNM2, SMOX, USP53, PDCD6IP, TPP1, PDLIM2, TET3, ACER2, NECTIN4, NQO1, PCDHA8, SAT1, PLCB2, LEP, MTMR4, PROM1, TRPV6, NSD3, BLCAP, GALK1, PGBD2, VEGFA, FLNB, DUSP1, TREM1, ALDOA, OSR1, RASA1, MXI1, SLC16A1, CIMIP1, SLC35A3, PLEKHA1, C3AR1, PFN2, LNPEP, MYOF, FAM47E-STBD1, KMT2C, LIMD2, SPX, GBE1, BTG2, RASEF, TRANK1, CCSAP, CLDN9, PRXL2A, LIMD1, PDPN, PLCL1, IRF2BP2, EMID1, PHACTR2, COL15A1, MBD2, HILPDA, AIF1, GPR146, ADAM12, KCNK1, SYDE1, PCDHAC1, SLC20A1, TM6SF1, ALKBH5, APLN, TUBA1B, ARHGEF40, PCDHA11, ADGRA2, ACKR2, RASSF4, SIKE1, MED12L, LIMCH1, PDCD4, BRD4, WWC3, CD4, ELL2, EXD3, NTF4, SAMD5, CITED2, GDPD3, PPL, SMYD3, BHLHE40, LCP1, OCRL, TTLL5, SH3PXD2A, PCDHA13, KCNJ8, KEAP1, DSTN, DDR1, HGF, RBMS1, ARL4C, ACSF2, LONRF1, GLA, KIT, FIBIN, FBXO25, ERO1A, GALNT2, NINJ1, ELF4, TSPAN7, EPHA3, ARPC5, OBSCN, PRKD3, CCK, VGLL3, FAM216A, PLAAT3, CREG1, STING1, ZNF432, PCDHA1, VGLL4, STXBP6, ZNF583, NEK11, IL1RAPL2, ADNP, VSIG4, LCP2, ADORA2A, SCRN2, WDR86, NTRK2, PLEKHA2, SH3BP5, DLX4, MYO1B, KRTAP26-1, PAPPA2, BCAT2, EID1, CEBPA, A2M, PDZRN3, SACK1B, IFFO1, DUSP4, PLIN2, MORF4L2, CFB, NPAS2, PIK3AP1, NRARP, POFUT4, SURF4, C4orf36, ZNF175, RSPRY1, CCDC85A, RPL30, KITLG, MESD, LAMA5, KCNC4, SMARCA1, PEG3, GPR34, TRIM40, GNG2, FAM171B, TMEM184A, ITGAM, IGF1, HIGD1A, PLAC1, RARRES2, ZCCHC2, CYTH4, EAF1, SLC25A37, SLC19A2, STK24, PTBP3, IDS, CCDC92, ZCCHC24, SARAF, SLC2A11, PTGS2, PAM, SLCO2A1, SBNO1, FRMD4A, DAG1, MGAT1, IDO1, SFXN3, CTHRC1, DKK3, PCDHA3, SERP1, PCDHA7, RNASE4, GCLM, GIGYF2, RDH13, ANKUB1, CFI, BIN2, GLT8D2, SCARB1, NREP, ACER3, SSR1, KCTD17, FLT1, KLHL31, FCER1G, SASH1, LIPG, P2RY1, CHN1, PCDHA9, TRPC6, GPIHBP1, ACOX2, MSRB2, FPR1, GSE1, PTPRF, ARHGAP42, ARHGEF4, NCOR2, KIAA1217, ITGBL1, GPR157, IQGAP1, BACH1, IL6, KCNMB3, TLCD4, ARHGAP44, ITPRID2, MAN1C1, GPT2, GORASP2, IWS1, THSD7A, EGFR, SERPINB9, SIGLEC6, KATNBL1, DKK1, ACAD11, RNASE1, AK4, STMP1, TMEM59, PSG3, MCTP2, FGF22, BCORL1, SEC24A, ZNF554, CYP2J2, LMBRD1, HEXB, ATP1A1, UGP2, LTF, SELP, SLC16A10, TOR4A, RAB25, MAML2, RAP1GAP2, TFPI, MORC4, TMEM139, ANXA1, BMP4, WNT2, LAP3, SLC9A9, EZHIP, LAIR1, IFT52, CCND2, PLXNA3, PHF13, CEBPB, PCDHA6, DNASE1, GASK1B, CYB5R1, AKT1, ARRDC3, MLPH, EFHD1, ZMYND8, P4HA1, LY6E, CHPF, COL5A3, MOSPD1, OBSL1, LOXL2, LY6D, STYK1, PCDHA2, GUCY1B1, ANXA4, SPTLC3, NOCT, SEC31A, CORO2A, CADM3, C2, KDM3A, ARB2A, GXYLT1, ARLN, TBXAS1, PLXDC1, RANBP2, GOLGB1, EBI3, AQP1, ENG, ST6GAL1, RAB8B, LARP4B, MME, FAM3B, ARID3A, ARMS2, SLAMF1, P2RY2, FANCE, MTNR1B, INHA, MTHFD1L, ICA1, ANKRD37, QPCT, B3GNT2, GRAMD1B, PCDHA12, ZIM2, ZNF761, ALG9, PCDHA10, FSTL3, LDHA, ACKR1, GPR17, SLC35F2, ODAPH, KEL, OLFML3, NBAS, AFF3, DLX5, BHLHE41, ELL, MED22, MED13L, NRIP1, PLAG1, CALM1, CDO1, MYO7B, BMP6, ADGRL2, S100P, PRKACB, CINP, STS, ZNF703, FSCN1, NPEPPS, MTSS1, MEST, PLXND1, KCTD12, RHOBTB1, SF1, MSC, SAMSN1, LZTS1, IL33R, HERPUD1, CLCN5, SPP1, ADAMTSL3, LYPD6, IL33, POLR2H, CGA, GRHL1, GALNT3, FOXJ3, CDH11, FOLR2, STARD3NL, HMGB3, MID1, PDE5A, TLCD5, RGN, BCL6, DOCK2, UBR1, ABCA7, SPRED1, TANK, MXD1, PDCD6, GRN, RLIM, CPQ, ANG, BRAF, APBB2, PRSS22, ZEB2, SREBF1, KLF3, SPTB, NR2F1, TCF21, ASB13, BASP1, SLC2A1, THSD4, EMB, PITX2, DSP, LANCL2, SEMA4B, ESYT2, CYBB, PCDHA4, PAQR8, TMEM94, ARK2N, ICAM1, MATN2, COL8A2, FAM111A, PLCXD2, REEP5, LEPROTL1, SMARCB1, C12orf75, PLEKHA6, ANXA5, TCF25, PCOLCE, GLUD1, GABARAPL1, BMPR2, PCDHA5, AHRR, RABL6, DDB1, CSNK1E, TMEM45A, TTYH2, MAFF, RAB33B, IL18R1, PJA1, FLVCR2, IGSF6, SMIM5, RNASEH2B, ZNF423, FBN2, CCP110, CALHM4, NFIL3, STRIP1, MGAT3, ANKRD16, GYG1, IGSF8, CLN5, MPEG1, DYNLL1, SLC6A6, ENPP2, KIF2A, HEXIM1, ADAMTS3, CSF2RB, HLA-DRB1, PDE8A, NDUFAF4, SCD, IL10RA, THY1, SPON1, AMACR, TNKS2, AFAP1, KDM5B, TNFSF12, ATP6V0E1, ABCA5, DOCK8, INSR, SIPA1L1, GUCY1A2, RIMS3, CX3CR1, HSPA1B, PRKCA, SMIM29, TNNT1, KRABD1, IGSF5, TKFC, PIK3CB, CSF1, LRIG3, KCNJ5, GADD45G, MYO15B, COG3, PRDM6, TANGO6, MOB3C, SLCO2B1, PRRG1, KLF5, ACSS1, HTRA1, MKNK1, UBE2Q2, CRKL, STEAP4, SP3, YPEL4, CTDSPL, EZR, SEMA4C, CCNL2, PAPOLA, EGLN1, HMGB1, TUB, TBX5, VCAM1, VWA5A, PTPRD, BMX, VSTM4, PHYHIP, SNAI2, CDK19, CD33, RCAN1, FZD1, CYP11A1, EXOC8, SSTR1, TFAP2A, APMAP, MTSS2, KYAT1, PREP, COL4A5, PCBD1, ZNRF2, EFNB1, ERRFI1, CLDN1, MGA, FKBP1A, GREM2, KL, PXK, SMUG1, ZNF614, INSL4, RALGPS1, MAPK8, INKA1, IPPK, FAM47E, AMD1, UBALD2, CST6, ARHGAP45, SDC2, TENT5C, AHNAK, ALPK1, TNFRSF10A, PPFIA1, BTNL9, HBG1, DPYSL3, PIK3R1, DCP2, MXRA5, GPX7, PCDHAC2, PLAC9, CXCL14, HNMT, SLC60A2, CCNK, CD63, VWCE, TPBG, KRT19, FAM184A, DIPK2A, GRIN2C, JAM2, HTRA4, FGFBP2, EPS8L1, HLA-A, TNFSF12-TNFSF13, SH3BGRL, ACOXL, TMEM176B, ERGIC1, IGF2R, HHEX, MICAL3, GATA3, KMT2E, DEPDC1B, MFAP5, ENPP1, NDRG1, ANKMY2, CRTAP, CES2, SCN1B, CCDC183, FAM120AOS, PDGFC, INHBA, SH2B3, COL17A1

Column: 41598_2017_11639_MOESM3_ESM.xlsx-LO-PE_padj_0_05_n_97-Gene
Caption: analyses of this set, using all other expressed 13,299 genes as background (Supplementary Table **S3**)  Supplementary Table S3
Genes (91): PLEKHA1, ADISSP, TSC22D3, EIF2A, CADM3, EMP1, UBE2Q2, HYAL2, RAPGEF5, URGCP, ACSL1, TNKS2, RSRP1, PLIN2, GTPBP4, ZEB2, SAR1A, DLX5, SLC2A1, PRKAG2, RDH13, ERRFI1, SP3, PTTG1IP, LEPROTL1, GPR153, ZNF614, CEACAM21, PCDH18, ARHGEF7, CX3CR1, LAMA5, SAMD5, NRIP1, ARHGAP45, PLEKHH2, EPHA4, CALM1, ANKRD37, SREBF1, S1PR1, ZNF165, SF1, PRDM6, TACC1, LMO2, CFAP44, HIRA, SLC6A6, KCNE4, PIK3R3, GSE1, CXXC4, FLT1, KEL, HSPA1B, KLHL14, FAM47E, BAMBI, FOXS1, PITX2, CEBPA, TFAP2C, RFLNB, TBX2, HILPDA, C17orf107, FAM111A, DSP, MED12L, LONRF1, FAM47E-STBD1, RPS11, PREP, PODXL, ATG13, TBX4, CSF2RB, JPH1, DUSP15, ZNF175, SIGLEC6, HSPA1A, P2RY14, MTSS2, GADD45G, GPER1, WWTR1, BHLHE40, DDIT4, SH3BP5

Column: 41598_2017_11639_MOESM3_ESM.xlsx-EOvsLO_padj_0_05_n_19-Gene
Caption: analyses of this set, using all other expressed 13,299 genes as background (Supplementary Table **S3**)  Supplementary Table S3
Genes (19): SYDE1, NAMPT, TAFA2, ENPP2, TNFRSF10A, SH3PXD2A, HAPLN1, GREM2, XCR1, NQO1, MAL, LYVE1, GLA, TAMALIN, PLAGL2, SLC25A37, COL17A1, SMOX, CAVIN2

Column: 41598_2017_11639_MOESM2_ESM.xlsx-Sheet1-Gene
Caption: the CTRL, EO-PE and LO-PE samples (Fig. 3a,b,c) were placental or pregnancy-related (Supplementary Table **S2**)  Supplementary Table S2
Genes (22): HBA1, ADAM12, KISS1, CSH2, PSG2, IGF2, PAPPA, S100P, PRG2, CGA, HBG2, GDF15, CSH1, FBLN1, PAPPA2, HBB, CYP19A1, CRH, FLT1, TGM2, TFPI2, HBA2

Column: 41598_2017_11639_MOESM11_ESM.xlsx-EO_LO_switch-Unnamed_4
Caption: four genes in LO-PE compared to CTRL (EIF2A, PSG1, SDC1 and PHLDB2) (Supplementary Table **S11**)  Supplementary Table S11
Genes (10): SDC1, ADAM12, CRH, PSAP, EIF2A, PHLDB2, TIMP2, FLT1, PAPPA, PSG1

Column: 41598_2017_11639_MOESM6_ESM.xlsx-OMIM-Genes
Caption: II transcription factors and components of the HIF2 alpha signaling pathway (Supplementary Tables S3, **S6**)  Supplementary Table S6
Genes (9): CX3CR1, SLC2A1, PRKAG2, ZEB2, TBX4, PITX2, CSF2RB, DSP, KEL

Column: 41598_2017_11639_MOESM8_ESM.xlsx-Molecular_function-Genes
Caption: 0.05 includes the HIF1 alpha, HIF2 alpha and VEGFR1 (FLT1) signaling pathways (Supplementary Table **S8**)  Supplementary Table S8
Genes (6): SLC2A1, PREP, CX3CR1, SREBF1, SLC6A6, CSF2RB

Column: 41598_2017_11639_MOESM8_ESM.xlsx-OMIM-Genes
Caption: 0.05 includes the HIF1 alpha, HIF2 alpha and VEGFR1 (FLT1) signaling pathways (Supplementary Table **S8**)  Supplementary Table S8
Genes (7): PITX2, CSF2RB, SLC2A1, ZEB2, DSP, CX3CR1, KEL
